Paper: PMC8425584
Source: Rummagene, which extracts columns of genes from supplementary tables. Genes are given as human symbols even where the study used another organism, and not in the table's order.

Column: 11356_2021_Article_16244.nxml--Unnamed_0
Caption: mantle (C1 and C1a areas before and after restoration respectively), the hand of Christ (C**2**)  Colorimetric coordinates (L*, a*, b*) calculated for the analysed areas before and after restorationC1C1aC2C2aC3C3aC4C4aC5C5iC5a
Genes (4): C2, C3, C4A, C5
